Paper: PMC5803524
Source: Rummagene, which extracts columns of genes from supplementary tables. Genes are given as human symbols even where the study used another organism, and not in the table's order.

Column: PHY2-6-e13593.nxml--Unnamed_0
Caption: Data are presented in Tables **5**  Gene expression in the apical myocardium of female Dahl SS rats normalized to housekeeping genes cyclo+RPL13a, presented as change from the mean of NS group values. The first column is official gene symbols according to HGNCHeart function related genesNPPANPPBMYH6MYH7PRKCAPRKCDPRKCEACE2AGTR1ASPP1Fibrosis related genesCol1A1Col3A1FN1TIMP1TGFB1CTGFInflammation related genesMCP1TNFCYBACYBB
Genes (17): ACE2 CCL2 CCN2 CYBA CYBB FN1 MYH6 MYH7 NPPA NPPB PRKCA PRKCD PRKCE SPP1 TGFB1 TIMP1 TNF

Column: PHY2-6-e13593.nxml--Unnamed_1
Genes (10): ACE2 AGTR1 CCL2 CCN2 NPPA NPPB PRRT2 SPP1 TIMP1 TNF
